Paper: PMC13713837
Gene lists read by software from the paper's tables and supplementary files (Rummagene). Names were converted to human gene symbols, whatever the organism studied; row order is not kept.

Column: v1.xml-Table_1-Gene
Genes (5): ALPL, BGLAP, COL1A1, GAPDH, RUNX2
